Source: Rummagene, which extracts columns of genes from supplementary tables. Genes are given as human symbols even where the study used another organism, and not in the table's order.

Genes (8): LTF, EXOC6B, IFT43, PENK, FAM13A, PTH1R, ONECUT1, BMP6
Column: ECE3-12-e9639.nxml--Gene_name
Caption: suggesting that they may be contributing to the genetic variation of our traits (Table **2**)  Potential candidate genes for future analysesCytochrome P450 26B1EXOC6BFAM13AONECUT1IFT43PENKPTH1RLTFBMP6

Genes (105): IFT43, CLPTM1L, SMARCC1, GORASP2, GALNT8, EMX1, TRIP13, LTF, MYL3, DYRK4, HS3ST3A1, PLCXD2, LRRC2, HERC3, LRRC74A, VASH1, PARP11, LPCAT1, ELAC2, KLHL18, LY96, ANGEL1, SLC35B3, FGF6, DCAF17, FAM13A, PLAG1, CD200, EXOC6B, TGFB3, PENK, SH2B3, BRD9, CYBRD1, ZBED2, ZNF18, NDUFA9, CSPG5, ONECUT1, ATXN2, GPATCH2L, CRIPTO, CRACR2A, EEF1E1, LEO1, SLC9A3, SDR16C5, SETD2, NAP1L5, TIGAR, BTLA, KIF9, GPRIN3, METTL8, TMEM70, CD96, GDAP1, ELP6, PHLDB2, MAP2K4, MYO5C, CHCHD7, RTP3, CCRL2, BMP6, TLK1, ESRRB, PTH1R, FAM240A, TMPRSS7, ARHGAP44, FGF23, GCSAM, ALS2CL, JPH1, TAGLN3, MAPK6, SNRNP48, CCND2, IRX4, SLC25A12, BCL2L10, CCDC12, MYOCD, HAT1, CCR5, BLOC1S5, TMIE, GNB5, BPNT2, MYO5A, ACAD10, SLC6A3, RAD51AP1, PRSS50, AKAP3, NBEAL2, TIGD2, SLC9C1, TXNDC5, SPR, CUX2, EXOC3, ATOSA, CEP72
Column: ECE3-12-e9639-s002.xlsx-Sheet1-Gene_Name_provided_by_NCBI
Caption: conditional analysis (See Tables S2 and S3 for the list of SNPs, and Table **S4**)  Table S4  Click here for additional data file

Paper: PMC9750819
